Paper: PMC5601138
Source: Rummagene, which extracts columns of genes from supplementary tables. Genes are given as human symbols even where the study used another organism, and not in the table's order.

Column: oncotarget-08-60280.nxml--gene_symbols
Caption: profiles in human CAD and control plasma were compared by the scatter plot (Figure **1**)  List of deregulated cirRNAs in 3 CAD patientsRBM28KIAA0930MAP3K12PPP4CCDK4CTSBMEIS3VAV2TC2NEME2ADD1PSPHSSSCA1ARSGAXLPRNPPSME4DPYDCUL1ACADSIFT172HECW2
Genes (22): ACADS, ADD1, ARSG, AXL, CDK4, CTSB, CUL1, DPYD, EME2, HECW2, IFT172, KIAA0930, MAP3K12, MEIS3, PPP4C, PRNP, PSME4, PSPH, RBM28, TC2N, VAV2, ZNRD2
